Paper: PMC4614679
Gene lists read by software from the paper's tables and supplementary files (Rummagene). Names were converted to human gene symbols, whatever the organism studied; row order is not kept.

Column: kccy-14-06-1000112.nxml--Unnamed_0
Caption: (MAGEA1, -B1 and -C2) and type II (MAGEE2, -F1 and -L2) Gal4/BD bait clones (**Table S1**)  Summary of the MAGE-RING analysis. Most of the RING-finger proteins bind through their diverse C-termini to primarily WH/B subdomains of their MAGE partners. Significant contribution of the WH/A subdomain was visible only for MAGEG1-NSE1 and MAGEA1-TRIM31. Stimulation of ubiquitin ligase activity was observed only for MAGEG1-NSE1 and MAGEA1-TRIM31NSE1MDM4PCGF6RNF166TRAF6TRIM8TRIM31TRIM41
Genes (7): TRAF6, TRIM41, PCGF6, TRIM31, TRIM8, RNF166, MDM4
